Paper: PMC12653856
Source: Rummagene, which extracts columns of genes from supplementary tables. Genes are given as human symbols even where the study used another organism, and not in the table's order.

Column: jfb-16-00401.nxml-Table_3-Gene
Genes (16): ADGRF3 FGF12 AMY2B SHH NTS SPAG17 WDR97 H4C11 DUSP6 TNFRSF6B RHBDL1 KCNIP2 TNFSF12-TNFSF13 TPTEP2-CSNK1E GJB2 SULT1A4
